Paper: PMC8683175
Gene lists read by software from the paper's tables and supplementary files (Rummagene). Names were converted to human gene symbols, whatever the organism studied; row order is not kept.

Column: 3578949.f1.txt--MTG
Caption: 944 metabolism-associated genes are shown  Click here for additional data file
Genes (939): AACS, AADAT, AANAT, ABAT, ACAA1, ACAA2, ACACA, ACACB, ACADL, ACADM, ACADS, ACADSB, ACADVL, ACAT1, ACAT2, ACER1, ACER2, ACER3, ACHE, ACMSD, ACO1, ACO2, ACOT12, ACOX1, ACOX3, ACP1, ACP2, ACP3, ACP4, ACP5, ACP6, ACSL1, ACSL3, ACSL4, ACSL5, ACSL6, ACSM1, ACSM2A, ACSM3, ACSM4, ACSM5, ACSS1, ACSS2, ACSS3, ACY1, ACY3, ACYP1, ACYP2, ADA, ADCY1, ADCY10, ADCY2, ADCY3, ADCY4, ADCY5, ADCY6, ADCY7, ADCY8, ADCY9, ADH1A, ADH1B, ADH1C, ADH4, ADH5, ADH6, ADH7, ADI1, ADK, ADO, ADPRM, ADSL, ADSS1, ADSS2, AFMID, AGK, AGL, AGMAT, AGPAT1, AGPAT2, AGPAT3, AGPAT4, AGPS, AGXT, AGXT2, AHCY, AHCYL1, AHCYL2, AK1, AK2, AK3, AK4, AK5, AK7, AKR1A1, AKR1B1, AKR1B10, AKR1C1, AKR1C2, AKR1C3, AKR1C4, ALAD, ALAS1, ALAS2, ALDH18A1, ALDH1A1, ALDH1A2, ALDH1A3, ALDH1B1, ALDH2, ALDH3A1, ALDH3A2, ALDH3B1, ALDH3B2, ALDH4A1, ALDH5A1, ALDH6A1, ALDH7A1, ALDH9A1, ALDOA, ALDOB, ALDOC, ALLC, ALOX12, ALOX12B, ALOX15, ALOX15B, ALOX5, AMD1, AMDHD1, AMDHD2, AMPD1, AMPD2, AMPD3, AMT, AMY1A, AMY1B, AMY1C, AMY2A, AMY2B, ANPEP, AOC1, AOC2, AOC3, AOX1, APIP, APRT, ARG1, ARG2, ARSA, ASAH1, ASAH2, ASL, ASMT, ASNS, ASPA, ASS1, ATIC, AWAT2, AZIN2, B4GALT1, B4GALT2, B4GALT6, BAAT, BCO1, BDH1, BDH2, BHMT, BLVRA, BLVRB, BPNT1, BST1, BUD23, CA1, CA12, CA13, CA14, CA2, CA3, CA4, CA5A, CA5B, CA6, CA7, CA8, CA9, CAD, CANT1, CAT, CBR1, CBR3, CBS, CD38, CDA, CDIPT, CDO1, CDS1, CDS2, CEL, CERK, CES1, CES2, CES5A, CHAT, CHDH, CHIA, CHIT1, CHKA, CHKB, CHPT1, CHST11, CHST12, CHST13, CKB, CKM, CKMT1A, CKMT1B, CKMT2, CMAS, CMPK1, CMPK2, CNDP1, COMT, COX10, COX15, CP, CPOX, CPS1, CPT1A, CPT1B, CPT1C, CPT2, CRLS1, CS, CSAD, CTH, CTPS1, CTPS2, CYB5R1, CYB5R3, CYP1A1, CYP1A2, CYP1B1, CYP26A1, CYP26B1, CYP26C1, CYP2A13, CYP2A6, CYP2A7, CYP2B6, CYP2C18, CYP2C19, CYP2C8, CYP2C9, CYP2D6, CYP2E1, CYP2F1, CYP2J2, CYP2S1, CYP2U1, CYP3A4, CYP3A43, CYP3A5, CYP3A7, CYP4A11, CYP4A22, CYP4F2, CYP4F3, DAO, DBH, DCK, DCT, DCTD, DDC, DDO, DEGS1, DEGS2, DGAT1, DGAT2, DGKA, DGKB, DGKD, DGKE, DGKG, DGKH, DGKI, DGKQ, DGKZ, DGUOK, DHDH, DHODH, DHRS3, DHRS4, DHRS4L2, DHRS9, DLAT, DLD, DMGDH, DNMT1, DNMT3A, DNMT3B, DNMT3L, DPYD, DPYS, DTYMK, DUT, EARS2, ECHS1, ECI1, ECI2, EHHADH, ENOPH1, ENPP1, ENPP2, ENPP3, ENPP6, ENPP7, ENTPD1, ENTPD2, ENTPD3, ENTPD4, ENTPD5, ENTPD6, ENTPD8, EPHX1, EPHX2, EPRS1, ETNK1, ETNK2, FADS2, FAH, FBP1, FBP2, FECH, FHIT, FLAD1, FMO1, FMO2, FMO3, FMO4, FMO5, FPGT, FTCD, FTH1, FTMT, G6PC1, G6PC2, G6PD, GAA, GAD1, GAD2, GAL3ST1, GALC, GALE, GALK1, GALK2, GALT, GAMT, GANC, GART, GATM, GBA1, GBA3, GBE1, GCAT, GCDH, GCK, GCLC, GCLM, GDA, GFPT1, GFPT2, GFUS, GGCT, GGT1, GGT5, GGT6, GGT7, GK, GK2, GLA, GLB1, GLDC, GLO1, GLS, GLS2, GLUD1, GLUD2, GLUL, GLYCTK, GMDS, GMPPA, GMPPB, GMPR, GMPR2, GMPS, GNE, GNMT, GNPAT, GNPDA1, GNPDA2, GNPNAT1, GOT1, GOT2, GPAM, GPAT2, GPAT3, GPAT4, GPD1, GPD1L, GPD2, GPI, GPT, GPT2, GPX1, GPX2, GPX3, GPX4, GPX5, GPX6, GPX7, GRHPR, GSR, GSS, GSTA1, GSTA2, GSTA3, GSTA4, GSTA5, GSTK1, GSTM1, GSTM2, GSTM3, GSTM4, GSTM5, GSTO1, GSTO2, GSTP1, GSTT2, GSTZ1, GUCY1A1, GUCY1A2, GUCY1B1, GUCY2C, GUCY2D, GUCY2F, GUK1, GUSB, GYS1, GYS2, HAAO, HADH, HADHA, HADHB, HAGH, HAGHL, HAL, HAO1, HAO2, HCCS, HDC, HEMK1, HEXA, HEXB, HGD, HIBCH, HK1, HK2, HK3, HMBS, HMGCL, HMGCS1, HMGCS2, HMOX1, HMOX2, HNMT, HPD, HPGDS, HPRT1, HYI, IDH1, IDH2, IDO1, IDO2, IL4I1, IMPA1, IMPA2, IMPDH1, IMPDH2, INMT, INPP1, INPP4A, INPP4B, INPP5A, INPP5B, INPP5E, INPP5J, INPP5K, INPPL1, IPMK, IPPK, ISYNA1, ITPA, ITPK1, ITPKA, ITPKB, JMJD7-PLA2G4B, KDSR, KHK, KMO, KYNU, L2HGDH, LALBA, LAP3, LCAT, LCLAT1, LCMT1, LCMT2, LCT, LDHA, LDHAL6A, LDHAL6B, LDHB, LDHC, LDHD, LIPC, LIPF, LIPG, LPCAT1, LPCAT2, LPCAT3, LPCAT4, LPGAT1, LPL, LRAT, LTA4H, LTC4S, LYPLA1, LYPLA2, MAOA, MAOB, MARS2, MAT1A, MAT2A, MAT2B, MBOAT1, MBOAT2, MBOAT7, MCEE, MDH1, MDH2, ME1, ME2, ME3, METTL2B, METTL6, MGAM, MGLL, MGST1, MGST2, MGST3, MIF, MINPP1, MIOX, MLYCD, MMAB, MPI, MPST, MTAP, MTHFD1, MTHFD1L, MTHFD2, MTHFD2L, MTMR1, MTMR2, MTMR6, MTMR7, MTR, NAA80, NADK, NADSYN1, NAGK, NAGS, NAMPT, NANP, NANS, NAT1, NAT2, NEU1, NEU2, NEU3, NEU4, NIT2, NME1, NME1-NME2, NME2, NME3, NME4, NME5, NME6, NME7, NMNAT1, NMNAT2, NMNAT3, NMRK1, NNMT, NNT, NOS1, NOS2, NOS3, NPL, NPR1, NPR2, NT5C, NT5C1A, NT5C1B, NT5C2, NT5C3A, NT5E, NT5M, NUDT12, NUDT2, NUDT5, NUDT9, OAT, OCRL, ODC1, OGDH, OGDHL, OPLAH, OTC, OXCT1, OXCT2, P4HA1, P4HA2, P4HA3, PAFAH1B1, PAFAH1B2, PAFAH1B3, PAFAH2, PAH, PAICS, PAPSS1, PAPSS2, PC, PCCA, PCCB, PCK1, PCK2, PCYT1A, PCYT1B, PCYT2, PDE10A, PDE11A, PDE1A, PDE1B, PDE1C, PDE2A, PDE3A, PDE3B, PDE4A, PDE4B, PDE4D, PDE5A, PDE6A, PDE6B, PDE6C, PDE6D, PDE7A, PDE7B, PDE8A, PDE8B, PDE9A, PDHA1, PDHA2, PDHB, PEMT, PFAS, PFKFB1, PFKFB2, PFKFB3, PFKFB4, PFKL, PFKM, PFKP, PGD, PGM1, PGM2, PGM2L1, PGM3, PGP, PGS1, PHGDH, PHOSPHO1, PHPT1, PI4KA, PI4KB, PIK3C2A, PIK3C2B, PIK3C2G, PIK3C3, PIK3CA, PIK3CB, PIK3CD, PIK3CG, PIKFYVE, PIP4K2A, PIP4K2B, PIP4K2C, PIP5K1A, PIP5K1B, PIP5K1C, PIPOX, PISD, PKLR, PKM, PLA2G10, PLA2G12A, PLA2G12B, PLA2G15, PLA2G1B, PLA2G2A, PLA2G2C, PLA2G2D, PLA2G2E, PLA2G2F, PLA2G3, PLA2G4A, PLA2G4B, PLA2G4E, PLA2G5, PLA2G6, PLA2G7, PLCB1, PLCB2, PLCB3, PLCB4, PLCD1, PLCD3, PLCD4, PLCE1, PLCG1, PLCG2, PLCZ1, PLD1, PLD2, PLPP1, PLPP2, PLPP3, PMM1, PMM2, PNLIP, PNLIPRP1, PNLIPRP2, PNMT, PNP, PNPLA3, PNPLA4, PNPT1, POLA1, POLA2, POLD1, POLD2, POLD3, POLD4, POLE, POLE2, POLE3, POLE4, POLR1A, POLR1B, POLR1C, POLR1D, POLR1E, POLR1H, POLR2A, POLR2B, POLR2C, POLR2D, POLR2E, POLR2F, POLR2G, POLR2H, POLR2I, POLR2J, POLR2J2, POLR2J3, POLR2K, POLR2L, POLR3A, POLR3B, POLR3C, POLR3D, POLR3F, POLR3G, POLR3GL, POLR3H, POLR3K, PPAT, PPOX, PRDX6, PRIM1, PRIM2, PRODH, PRODH2, PRPS1, PRPS1L1, PRPS2, PRUNE1, PSAT1, PSPH, PTDSS1, PTDSS2, PTEN, PTGDS, PTGES, PTGES2, PTGIS, PTGS1, PTGS2, PYCR1, PYCR2, PYCR3, PYGB, PYGL, PYGM, QPRT, RDH10, RDH11, RDH12, RDH16, RDH5, RDH8, RENBP, RETSAT, RFK, RPE65, RRM1, RRM2, RRM2B, SARDH, SAT1, SAT2, SCLY, SDS, SEPHS1, SEPHS2, SGMS1, SGMS2, SGPL1, SGPP1, SGPP2, SHMT1, SHMT2, SI, SMPD1, SMPD2, SMPD3, SMPD4, SMS, SORD, SPHK1, SPHK2, SPTLC1, SPTLC2, SRM, SRR, SUCLA2, SUCLG1, SUCLG2, SULT1A1, SULT1A2, SULT1A3, SULT1A4, SULT1E1, SULT2B1, SUOX, SYNJ1, SYNJ2, TAT, TBXAS1, TDO2, TH, TK1, TK2, TKFC, TPH1, TPH2, TPI1, TPMT, TPO, TRDMT1, TREH, TRMT11, TXNDC12, TXNRD1, TXNRD2, TYMP, TYMS, TYR, TYRP1, UAP1, UCK1, UCK2, UCKL1, UGCG, UGDH, UGP2, UGT1A1, UGT1A10, UGT1A3, UGT1A4, UGT1A5, UGT1A6, UGT1A7, UGT1A8, UGT1A9, UGT2A1, UGT2A3, UGT2B10, UGT2B11, UGT2B15, UGT2B17, UGT2B28, UGT2B4, UGT2B7, UGT8, UMPS, UPB1, UPP1, UPP2, UPRT, URAD, UROC1, UROD, UROS, UXS1, WARS1, WARS2, XDH
